Paper: PMC9317138
Source: Rummagene, which extracts columns of genes from supplementary tables. Genes are given as human symbols even where the study used another organism, and not in the table's order.

Column: 12906_2022_Article_3677.nxml--Gene_Symbol
Caption: Imported the two target sets obtained in **2**  The potential targets of PLP in allergyARPGRVEGFAGSTM1TRPV1ALOX5CATPLGTPOTNFMPOAHRKCNH2HTR3AMAPK14CTSDSLC22A5MAPK1ICAM1TYRCRPINSGCGCCKCETPPYYNR1I3HMOX1GSTM2LYZNCOA2FASNAKR1C1TATNCOA1NOX5APODHAS2MGST1RHOTRPV3DUOX2MAPK10ABI1LPLSOAT1BMP4PKIAENOX2ENPEP
Genes (50): ABI1, AHR, AKR1C1, ALOX5, APOD, AR, BMP4, CAT, CCK, CETP, CRP, CTSD, DUOX2, ENOX2, ENPEP, FASN, GCG, GSTM1, GSTM2, HAS2, HMOX1, HTR3A, ICAM1, INS, KCNH2, LPL, LYZ, MAPK1, MAPK10, MAPK14, MGST1, MPO, NCOA1, NCOA2, NOX5, NR1I3, PGR, PKIA, PLG, PYY, RHO, SLC22A5, SOAT1, TAT, TNF, TPO, TRPV1, TRPV3, TYR, VEGFA
